Paper: PMC3178905
Gene lists read by software from the paper's tables and supplementary files (Rummagene). Names were converted to human gene symbols, whatever the organism studied; row order is not kept.

Column: TOCHGENJ-5-115.nxml--Family
Caption: BALKAXLDDR1DDR2EGFREGFR [T790M]EphA1EphA2EphA3EphA4EphA5EphA6EphA7EphA8EphB1EphB2EphB3EphB4FGFR1FGFR2FGFR3FGFR4FLT1FLT3FLT4FMS (CSFR)HER2HER4 (ERBB4)IGF1RINSRIRRKDRKITLTKMERMETMUSKPDGFRAPDGFRBRETRONROR1ROR2ROSTIE2TRKA (NTRK1)TRKB (NTRK2)TRKC (NTRK3)TYRO3
Genes (13): ALK, AXL, DDR1, EGFR, EPHA1, INSR, KDR, MET, MUSK, PDGFRB, RET, ROS1, TIE1

Column: TOCHGENJ-5-115.nxml--Kinase
Genes (31): ALK, AXL, DDR1, DDR2, EGFR, ERBB2, FGFR1, FGFR2, FGFR3, FGFR4, FLT1, FLT3, FLT4, IGF1R, INSR, INSRR, KDR, KIT, LTK, MERTK, MET, MST1R, MUSK, PDGFRA, PDGFRB, RET, ROR1, ROR2, ROS1, TEK, TYRO3
